Paper: PMC9804383
Source: Rummagene, which extracts columns of genes from supplementary tables. Genes are given as human symbols even where the study used another organism, and not in the table's order.

Column: MUS-66-530.nxml--Notch_component
Caption: In mammals, Notch**1**  Expression and function of canonical Notch signaling pathway components in skeletal muscleNOTCH1NOTCH2NOTCH3NOTCH4DLL1DLL3DLL4JAG1JAG2
Genes (9): DLL1 DLL3 DLL4 JAG1 JAG2 NOTCH1 NOTCH2 NOTCH3 NOTCH4
